Paper: PMC12623900
Gene lists read by software from the paper's tables and supplementary files (Rummagene). Names were converted to human gene symbols, whatever the organism studied; row order is not kept.

Column: 41598_2025_24166_MOESM2_ESM.pdf-8-Unnamed_0; 41598_2025_24166_MOESM2_ESM.pdf-11-Unnamed_0; 41598_2025_24166_MOESM2_ESM.pdf-14-Unnamed_0
Genes (11): ATM CASP8 CDKN2A EPHA7 FAT1 FBXW7 HRAS KMT2D NOTCH1 PIK3CA TP53
